Paper: PMC4767867
Source: Rummagene, which extracts columns of genes from supplementary tables. Genes are given as human symbols even where the study used another organism, and not in the table's order.

Column: 198_2015_Article_3312.nxml--Primer
Caption: DCSTAMP and of alpha-2-adrenergic receptor subtypes (ADRA2A, ADRA2B, ADRA2C) was quantified by PCR at **1**  qPCR primer sequencesENSG00000113721ENSG00000102575ENSG00000143387ENSG00000004948ENSG00000164935ENSG00000150594ENSG00000222040ENSG00000184160
Genes (7): ADRA2A, ADRA2B, ADRA2C, CALCR, CTSK, DCSTAMP, TRAP

Column: 198_2015_Article_3312.nxml--Ensembl_Gene_ID
Genes (7): ACP5, ADRA2A, ADRA2C, CALCR, CTSK, DCSTAMP, PDGFRB
